Source: Rummagene, which extracts columns of genes from supplementary tables. Genes are given as human symbols even where the study used another organism, and not in the table's order.

Genes (7): RPS26, RPS29, RPS27, HTR1E, FAU, RPS25, RPS28
Column: medi-103-e37079-s009.pdf-7-S25

Paper: PMC10869056
